Paper: PMC8139980
Gene lists read by software from the paper's tables and supplementary files (Rummagene). Names were converted to human gene symbols, whatever the organism studied; row order is not kept.

Column: 41467_2021_22782_MOESM4_ESM.xlsx-Suppl_Figure_4a-Unnamed_1
Genes (6): HMGCS1, IDI1, CYP51A1, SQLE, FDFT1, HMGCR

Column: 41467_2021_22782_MOESM4_ESM.xlsx-Suppl_Figure_9d-Unnamed_1
Genes (7): SCD, ACOT1, MVD, CYP51A1, CPT1C, FDPS, LAMP1
